Paper: PMC10767824
Gene lists read by software from the paper's tables and supplementary files (Rummagene). Names were converted to human gene symbols, whatever the organism studied; row order is not kept.

Column: dead247_supplementary_table_s13.xlsx-Sheet1-Unnamed_1; dead247_supplementary_table_s13.xlsx-Sheet1-Unnamed_2
Caption: (r2 = 0.82) is an eQTL for ARL14EP in the testis (Supplementary Fig. S6, **Supplementary Table S13**)  Click here for additional data file
Genes (9): SMAD3 CLN6 ARL14EP AAGAB MAP2K5 CALML4 GNRH1 PIAS1 ZFPM1

Column: dead247.nxml--Unnamed_0
Caption: and MAGMA (v1.08) (de Leeuw et al., 2015) showed highly concordant results (Fig. 1B, **Table 2**)  Overall genome-wide association meta-analysis results and gene-based testsGeneARL14EPFSHBSMAD3RP11-342M21.2MIR5189ZFPM1DOCK5GNRH1CAPRIN2IPO8FSHRSTON1-GTF2A1LLHCGRSHBGHLA-G
Genes (13): HLA-G STON1-GTF2A1L SHBG ZFPM1 FSHB DOCK5 FSHR GNRH1 LHCGR ARL14EP SMAD3 IPO8 CAPRIN2
